Gene lists read by software from the paper's tables and supplementary files (Rummagene). Names were converted to human gene symbols, whatever the organism studied; row order is not kept.

Genes (5): BTK, CACNA2D1, FOXO4, RASGRP1, RGN
Column: 12864_2025_Article_11790.nxml-Table_1-Genes

Paper: PMC12210543
